Paper: PMC5778688
Source: Rummagene, which extracts columns of genes from supplementary tables. Genes are given as human symbols even where the study used another organism, and not in the table's order.

Column: 13287_2017_Article_754.nxml--Gene_symbol
Caption: was performed using Premix Ex-Taq reagent (Takara Bio, Inc.) according to the manufacturer’s instructions. **1**  Primers used for quantitative reverse transcriptase polymerase chain reactionRUNX2ALPCOL1A1OSXOCMSX2DLX5DLX3TWIST118SrRNA
Genes (7): BGLAP, COL1A1, DLX3, DLX5, MSX2, RUNX2, TWIST1
